Paper: PMC10952035 (part 1 of 2)
Gene lists read by software from the paper's tables and supplementary files (Rummagene). Names were converted to human gene symbols, whatever the organism studied; row order is not kept.

Column: mmc2.xlsx-DvC_unstratified-gene_symbol
Genes (1312): TRMT11 VASH2 SKA1 TG NME5 RANBP6 PTMS CTHRC1 RAP2C TOMM20 GIMAP2 RDH11 SCAF8 TPRKB VLDLR SCGB3A1 ASNSD1 SCAPER AGR3 CFD TMEM117 NDC80 IFIT3 HTR2B ANP32E MUC5B SOCS3 UBQLN1 LIMCH1 OBI1 CNN3 PDHB TNK1 MT1M HIBCH RIT1 NSF KIAA0232 PRR12 RAB22A ZBED8 SACM1L TMEM126A BBS2 ZNF304 AIRIM GBP1 HPS5 MACO1 KBTBD7 STXBP6 RARG JKAMP SGCE GMNN LYSET PALB2 EPN1 SLC25A46 SLC44A3 PLPPR4 JUND PRPSAP2 ZUP1 CCDC92B FOCAD FXYD5 GGTA1 NDP RNF39 TCN1 CASP8AP2 THOC7 KIF14 FAM169A CST1 PIERCE2 JUP ZNF462 TMEM17 CMPK2 SMC3 TMEM170B ITGA3 SF3A2 HADHB PHAX PLCB4 PRKCSH FRMD4B NUDT12 NPAS3 GLT8D1 TAF1A TOPORS TOGARAM1 EIF3L NETO2 ZNF880 MECOM LAMTOR3 EIF2AK3 ASF1A NRSN2 TRAPPC11 CCNB1 DMWD CLDN4 ATP23 ZNF14 LRRC40 RFC1 CIPC LYRM1 CENPK MRFAP1L1 SIRPB1 EEF1AKMT2 PPP1R1B PBDC1 SPC25 DNAAF2 CHURC1 ZNF260 SAXO6 PLEKHB2 NCAPG2 GUCA2A AGA BTN3A2 TTF2 ATP5PB USP46 SPAG1 SPATA31G1 MTPAP FAM221A ANKRD6 PRAF2 UTP20 ZC3H7A ATR EML1 SLC35A5 SNX30 CCNB1IP1 CENPE LLPH KIR2DS4 ATP8B1 PALLD TTC33 NEK4 SCAF1 RAI14 DIPK1A HERPUD2 SKIC8 CCNA2 COL21A1 DSN1 FNBP1L ATAD1 ZBTB35 STXBP2 PSMA6 PET117 MMUT MAP4K5 ZNF22 FASTKD2 MSMO1 KPNA2 USP16 UBR3 TLE2 BPIFB1 CLCC1 AKIRIN1 APOD CFI ACTR6 POLR2B F2R PRPS2 BNIP2 CEBPZ ZNF596 EEIG2 PSIP1 RSRC1 AMMECR1 ATP13A2 CTSZ RPGRIP1L ZNF580 POLR3B EGR1 EIF3F CCT6B LRRFIP1 DNAJA2 FH MUC8 HMX1 EIF2AK4 CDC42EP1 VPS29 MINPP1 UCHL3 PTER TRIP4 ERMP1 GHR GPAM OTUD6B DZIP1 COPS4 EIF3E ZNF25 NAE1 C4orf46 CPM SAMTOR AP2A1 ALDH9A1 SCYL3 FAM3D TAF11 EI24 CENPL SCPEP1 COL6A2 FASTKD1 EML3 SEC23A BRSK1 YME1L1 H2AZ1 RNFT1 TLN1 PPIL1 MOB1B RWDD3 C2CD5 SATB2 RASD1 ROBO1 CRISPLD1 INVS ANAPC2 HEATR5B PPIC RAMP2 CDO1 HECTD3 ENTPD7 MTSS2 TXNDC9 TLCD3B CAPSL EMP3 MAP4K3 NUF2 LMNB1 DPY19L3 MNS1 OARD1 GLA HSPG2 M6PR MSH2 NHS ANLN ENPP5 CHPF FBN2 FOSB MMP26 CITED4 SPTAN1 GNAI1 HMCN1 SLC4A2 MLF1 DOCK4 GLT8D2 PLIN4 APOBEC3B MAN2A1 MRPL13 RAB3IL1 TGFB1 TSR1 FHL3 SH2B2 PRSS12 EAF1 ASAP2 C2orf76 RBBP5 TMEM178A CWC22 SPSB4 SAMHD1 DUOX1 LEFTY1 KLHL5 GPATCH1 RILP UBE2D1 RINT1 TCEAL9 ZNF189 WASHC3 SYDE2 RGS7BP ANK2 PSMD14 PIP5K1B GSAP SHCBP1 TRIM6 MGP ERI1 IL13RA1 COMMD2 SYTL4 U2SURP PEG3 C7orf57 SLU7 HDGFL3 ZYX ATP1B1 CCL21 PRMT3 MAGT1 COMMD10 NUP35 GRB14 OXR1 SFRP4 HSP90B1 LIMS1 UQCRC2 SLC39A10 MRPL19 TOB2 LYPD3 TRAPPC1 CEP70 SOD3 MSL2 XAB2 FZD6 CENPB PAPOLA KIF20A KDM3A DRC9 CCNJ LEO1 WDR41 CEP76 CBX3 GPR137C STRN4 OSGIN1 GNLY TSPAN6 CRACD TMEM200A ENPP2 HSPB6 ASPDH GSKIP HS2ST1 SLC38A6 CCDC59 POGLUT1 PHKB ADCY8 CCT8 GRINA C1orf94 SRP72 HLTF RACGAP1 SMC4 HIBADH FOLH1 TRAPPC6B ARL15 CCNE2 AGGF1 IMPACT TUNAR CD37 RUNDC3B NFU1 TUBE1 PKM ZNF140 ABHD14B RPS6KA4 PSMA2 DNAJC10 ZNF468 CRYZ SCNN1G RRP15 ZBTB7B STK39 GKAP1 GIPC1 TCEAL8 UTP11 RBIS RBM34 FIZ1 CTF1 FIRRM CCNC CENPW ZNF566 ADAT1 BAG2 PIP5K1C SHPRH CLPTM1 SPAG5 IFIH1 ZNF605 GPSM3 PAK4 ZNF227 PLPP6 SLC12A2 POLI PODXL RBM3 ZNF776 ATP10D TMEM35A CDK7 OSBPL1A MAP3K20 GNAI3 EOGT SSC4D HNF1B GPM6B JOSD2 ELOVL6 RBM4 COX7B IFI44L PDHX DMXL2 TYMS ABCB10 PPWD1 ZNF594 KRABD5 SEZ6 C3orf38 SF3B4 FURIN CPSF3 SACS OIP5 RHOBTB1 SLTM JUNB ZBTB6 PEX2 BAZ2B IER3 CYP4A11 GPBAR1 SH3BP1 LIMA1 CAV2 NIPSNAP3A MIS18A DNAJC9 ZNF358 LRRN1 GNL2 RLF NPPA ATAD2 DUSP1 ZSCAN16 EXOC1 CYP4F12 SERPINA3 DRAM2 BEX5 NUSAP1 QTRT2 LNPK HMMR BCL3 NTN4 POGLUT3 ETNPPL PUS7 ABCC3 INTS7 BTG2 AASDHPPT PRB3 SDHAF3 SLC27A6 STT3B AAAS DNAJA1 PCDHB16 PNPLA2 MT1G GJB6 AK3 TMEM237 NSRP1 EBNA1BP2 PPP3R1 HK2 SLC38A9 MT1F C1QL1 ANKRD29 PJVK CHMP4C GAL S100A1 CPTP CHMP5 KMT5C CDKN3 LAD1 METTL9 NDUFAF4 ZDHHC23 DIS3L OAT MORC4 DMTN RHOQ PRR19 BRCC3 ZFP36 USP5 ETAA1 UGDH NRBF2 GLUD1 PRAMEF11 RTCA ME1 DEPDC1B PPIL4 PRELID3B DACH1 HACD2 KCTD3 ARHGAP18 TNFSF12 H4C3 SEC24B ARRDC4 TAF1D NUDCD2 RAB23 UPRT COQ8B CLGN TEFM CAT KDSR B3GNT8 VPS54 METTL4 VRK1 MOSPD1 ZNF711 ZNF628 SUB1 EPB41L2 BBIP1 DYNLRB2 DCK CMSS1 RHOT1 ATP2C1 CSTF2 ADAM12 PCDH1 TACR2 FOSL1 H2AZ2 C2orf69 MASTL TBC1D31 CHSY1 PDCD4 TMEM214 TRMT10C IFI44 ZNF121 UBE2T SPRED3 WDR11 SDAD1 ZFPM1 VAMP2 UFSP2 RP2 SDC2 CENPU RND3 NCEH1 HAUS1 IRX3 TFB2M UBXN11 PCYOX1 FAM81B ZNF440 FKBP14 IMPA1 LCLAT1 LRR1 MPHOSPH10 TTK KIF23 DONSON SRSF10 NME7 ZFP1 GALNT7 BANF1 PAK1IP1 C8orf48 LYZ CENPS POLE2 IKBIP IFI16 IQGAP2 ALG14 IK WIF1 ING2 ZNF277 RRN3 MBOAT1 CYP2A13 PGM2 PDIA3 PLA2G4F SLC18B1 CCDC28A EPHX1 SKIC3 ENOPH1 SYNC AREL1 EXTL2 BCAS2 DHX29 DDX60 STX18 RASGRP1 PLEKHG5 CRY1 SWAP70 FAM217B IGSF8 RECQL MED4 MYH10 ZDHHC13 SUCLA2 ANXA3 CMTR2 KIF11 RHOB EXOC3L2 IL33 SLC47A1 UBXN4 SLITRK6 PHACTR2 ADCK5 SYNJ2BP B3GALNT1 PARG CHUK GSPT2 FBXL4 GTF2B PSMA5 PTP4A2 THAP1 FANCI LRIF1 PNMA8A CEP55 NIPSNAP2 HIP1R BCAM KLHL8 TRAPPC2 COPS5 TMEM135 PABPC4L ZNF112 MITD1 ITGB3BP PRH1-TAS2R14 ERLIN2 EIF5B ARFIP2 PRTFDC1 ICE1 EGFL6 CARD16 CHD1 EAPP PLEKHG1 TIGD2 CDKN2AIP TRIM28 OSBPL9 CADM1 SLC25A43 CSTF3 ZNF217 EXOC8 CHORDC1 IPO5 ZFAND1 DCPH1 GIMAP7 KLF10 WDR47 SERINC1 TMEM167A ZNF23 CCNYL1 HDAC7 TOP2A LRRC37A3 PIBF1 ZSWIM9 CTNNB1 STIL BPGM GOLGA5 SNTN GBP3 CD74 FRMD6 SLC4A1AP PDE4DIP RPRM LACTB2 NAP1L5 TIPIN ZNF200 RESF1 SUCO PLA2G4A ISOC1 GINM1 CDC6 ARMCX1 SNX2 ZBTB11 TWSG1 MTO1 CCNB2 SHKBP1 MRPL15 DDX60L DKK3 USP1 SLCO4A1 BAZ1A PCNA E2F8 DMXL1 AQP3 PSCA UNC93B1 TMEM123 CETN3 TMSB15A FMR1 PLEC ZC3H12C CCDC146 MIS12 GCA IRAK1BP1 MRPL1 FBXO33 CPE STAMBPL1 SLC66A3 PPP1R2 LIAS NEMF RAVER1 ARFGAP3 TSLIG3B EFHB HADH ACOT13 ZBTB2 NCAPG INKA1 SUMO1 CDK1 FREM2 RAD51AP1 ACTL6A UGT8 SSB CLNS1A VBP1 ILF2 UBLCP1 MAPKAPK5 CDC7 KRABD4 PLOD2 GORAB GHDC ARMCX5 CAP2 SORBS3 CFAP263 SLC25A32 RGMA NAA15 ATPAF1 RB1CC1 SSBP1 TRIM59 SLBP YTHDF2 CFAP36 BTAF1 DLGAP5 PAXIP1 ERMAP CLEC3B TBCCD1 PLA2G7 MIB1 NUDT5 DIO2 HOATZ RIDA PMAIP1 ABCE1 RRM2B OPN3 DPY19L1 FAM13B PPID RAB31 CSDE1 CYP11B2 TBC1D32 TXNDC16 CEP192 ATMIN PPIP5K2 CIC WBP4 ST6GAL2 MMP7 MAD2L1 BBS12 ZNF573 CCAR1 SLC19A2 ANKRD13C ZBBX C1D C6orf120 ZNF329 MELK RPF1 DBR1 PNPLA6 RPE SLC9A6 NUDT15 POGLUT2 MYO1B ARHGDIA DNAAF10 KCNS1 ASB3 ZNF766 THUMPD1 NFYB PHYH FKBP8 PCMTD2 HSPBAP1 SRP54 CDCA7L NDUFA5 FEM1C PLRG1 PPP2R3C IRF2BP1 KIF15 MISP3 RUBCNL SLFN11 EPC2 MEST DBF4 BORCS7 GCH1 PRKD1 CUL2 FSAF1 DENND4C SPA17 CCNA1 KIN FERMT2 CACHD1 GGH PBK ALDH1A1 ECI2 TRIB2 TMF1 SSC5D NALF1 CENPH FAM220A GPX3 ZNF385A RFC4 COL6A1 VPS4B LRRC1 NLK PDGFC PTPA PPP2R5C TBPL1 SMURF2 VEZT LRRC61 PRB1 IFT70A MLLT3 SFN AFG3L2 CTSW C17orf75 CIBAR1 ORC6 CTXN1 EHHADH EFEMP1 BBS7 ELN CASP3 MGME1 P2RY14 IL2RG SPATA7 ATP5F1A FANCL KIF4A PRPF38A CMAS NEFM IFIT1 SBNO2 SANBR CTR9 KPNA3 RCBTB2 TDP2 OSTF1 NLGN2 TRIM24 YWHAB MOSPD3 DNM1L WASHC2C CCDC43 NPW NAT1 MLXIPL ZNF367 SMARCA1 BTN3A3 CXorf38 MTCL1 SRBD1 BBS4 ATOSA PKHD1L1 TFF3 UCP2 FCGBP DCAF13 CD58 ETFDH TMEM69 FIGNL1 LRRC25 IFT38 CRNKL1 EFCAB7 SMIM15 CHMP2B KIZ RCN2 PRICKLE1 GTF2H3 KYAT3 ETFA LYN AKR1C3 TOP2B ZNF823 ACYP1 PSPH ACKR1 PPT2 SUPT20H ADGRL4 CALCOCO1 SMYD3 PCLAF LILRB3 ABRAXAS1 CETN2 CDC23 LIPA BIVM SLC30A2 MFN1 ANKMY2 CDH13 RAP1GDS1 BTBD2 LRP11 DNAJB6 DPH3 POLA1 ZBTB41 CIRSR DCDC2 TMEM263 EPB41L3 SLC16A3 PRMT6 RRM1 SERTAD2 ZNF281 LY75 PPDPF GGPS1 UPF2 GOLM1 MND1 YIPF5 RRM2 ANO4 PLA2G2A WDR44 ATG4C TNFAIP2 EED UFL1 COIL RIN1 GCLC MKKS TSPYL5 LZIC BUB1B KMO SPRYD3 RPAP3 HIGD1A DSG2 HMGB2 MSH6 CAPZA2 POSTN SMARCA5 COQ5 DNAAF4 HAT1 POLK PRC1 TIGD1 UBALD1 FXYD1 KATNA1 CEP57 SELENOF CHCHD3 ENPP4 TOPBP1 HSPA13 CNOT7 INTS2 PAEP ZHX1 PLK2 BLOC1S6 GPX8 ZNRF2 MICU2 SMC2 ZNF420 PRPF18 MRPS28 MRPL22 KIF21A ARMCX3 RNF141 PPT1 JSRP1 CCDC91 LSM5 HSD17B12 MTERF3 DNAI7 MTIF2 QNG1 AURKA SLC16A14 PROM1 CENPF PCSK5 RLIG1 PDCD7 INTU DPM1 CLK4 GET1 TNFSF10 OLFM4 NUP62CL RBBP7 COMP CBR4 DAAM1 DARS1 HSDL2 PABIR2 FAIM AGPS TIGAR NR1D1 ANXA7 DCAF15 RAB11FIP2 IER2 DTL MRPS9 MTIF3 THAP10 ZWILCH TMEM14B NUCB2 TSNAX BBC3 ATL1 SLC35A1 RARS1 SERPING1 SLC30A5 NMT2 LAP3 JADE3 CAAP1 HMG20A VAMP7 IL34 APPL1 TARS1 CPNE7 GON7 LAMA1 EBAG9 TMEM87B CSRP2 FASTKD3 PSD3 DDHD2 YEATS4 RSPH1 FAHD1 LTBP4 INTS13 SYT1 ZCRB1 TMEM144 HMGN3 KCTD18 IL17C ECT2 ERGIC2 GHRL HSF2 ATP6V1F TRMT6 ACADM PENK PIGK PDCD10 ARMC3 CREB3L1 C1GALT1C1 PTCD3 KBTBD6 ZNF506 F13A1 ZWINT ALMS1 MED6 FUNDC1 CASP6 MYB TCEAL7 ACSL3 TRPM5 NR4A1 LXN ARL14EP ZNF280D C11orf97 TRAPPC13 ZNF83 DEK AGL ECPAS COQ2 GMCL1 EZH2 ZNF521 FBXO5 SGO2 VPS45 UTP3 PRF1 RNF20 SLC39A6 CFL1 UXS1 HDHD2 BLOC1S2 POP5 TEX9 HAUS3 UBXN8 RAB1B RMI1 CFAP95 POT1 NAP1L3 ADAMTS10 RPS6KC1 TADA1 ZNF45 TAX1BP1 ADAMTSL4 CWC27 SMNDC1 MBD4 PI16 ZNF639 SERAC1 ANKRD13B UBE2Q2 POC1B SIT1 EMILIN3 LONRF2 CNTN3 UBA3 UBE2V2 MAP1S FLVCR1 PRPF39 MTRES1 TMA16 FOS WNT10B RBM25 ESF1 GSTT4

Column: mmc2.xlsx-Stages_I-II_vs_Control-gene_symbol
Genes (2146): DSG2 RPS6KA4 NUP62CL ADAM10 APPL1 LEPROT MIB1 IFT70A NAP1L3 RPRM BCAS2 LPIN3 CMAS FAM20B DAAM1 ENPP4 CCT8 COL6A1 GLT8D2 SOCS3 CENPW ARL8B AFG2B ATP2C1 RNF13 GSPT2 SLC12A2 CENPS CLDN5 MRPS9 CCNC RDH11 CRYZ ATP1B3 SACS ZNF600 RAB1B PTP4A3 MINDY2 CLDN3 MACO1 SRBD1 PRPS2 VSIR EHBP1 TM7SF2 XAB2 INTS7 DCTN4 FAHD1 TICAM1 DIS3L CYP2A13 PRRC2A SCARF2 TMEM170B ZCRB1 THAP1 HNRNPA2B1 TSTD2 ASPDH MAP2K4 GLOD4 HOATZ NPTN TCF12 EFHB EBI3 LNPK CHUK LTA4H ARGLU1 ZNF45 BLOC1S2 DENR PPP2R3C UBE2Q2 SNX6 RARS1 FOSL1 XPOT FERRY3 ZNF281 DPY19L3 LSM14A CLGN PRDX3 UFSP2 CCDC146 CIDEB TRMT6 EDNRA LARP7 PODXL TTC13 TTC14 SHKBP1 QRSL1 PRKAR1B AGA DDX1 CUL1 ANLN SEC23A UBE4A NALF2 RARG ZNF468 AASDHPPT RAB27A MC1R PSMA2 C2orf69 SLC67A1 TBCK GPX8 JAK1 ZNF277 SLC44A3 PET117 CLIC2 PPIC ZNF766 HPS5 RCN2 GNL2 LYN SAXO6 ZNF566 SNAPC2 RASL10B TRMT10C CSTF2 INTU KPNA3 EXOSC8 CCNB1IP1 PHYH ING2 AP2A1 SLC30A9 CDC7 TTC19 PPDPF SLC39A6 SNCAIP OBI1 FAM221A ACOT13 PPP1R1B SLU7 DYNC1LI2 MTERF2 FAM89B TRAPPC11 AMMECR1 SLC22A3 EIF2AK4 PRMT6 XRCC5 YWHAB BAG2 EBNA1BP2 SH3GL1 CHEK1 PSMC2 NARS1 PIGF CEP192 ALG14 TBCE FBXO11 CDK16 BIVM C8orf76 FBN1 CCT6A TESK1 ARMC1 NTN4 DDX60 PLAGL1 GEMIN2 CSF3 RB1CC1 CFAP44 RELB PXDN SHROOM1 ZFP36 MRPS28 RALGAPA1 DNAJB6 ARL15 WNT8B IPO5 DRC9 SUCO EEF1AKMT2 CNN3 COPE EXTL2 IMPACT PON2 CEP162 S100A8 PTP4A2 MTMR2 CPLX1 KMT5C DROSHA FNTA LSG1 NUP107 ZNF415 ARLN RBBP8 KIF11 USP1 RAB23 MTERF3 ZG16B FXYD5 ZNF266 ZNF594 EPB41L3 YES1 CNOT2 LYPLA1 RAI14 GLCE PRR36 UBP1 GNPAT TAF9 RLF IL15 ZYX RTCA NIPSNAP2 NPAS3 SDHAF3 ZNF596 HDGFL3 TNFRSF1A VPS4B CASP8AP2 GIPC1 ZNF573 MECOM CTPS1 YDJC YIPF5 SLC35A5 ANKRD12 APOLD1 FAM43A ABI1 ZNF521 NUDT9 IER2 ZKSCAN1 HNF1B NDC80 CAPN2 CAPN15 ZNF605 MAGT1 ROBO1 SYNC MRPS10 HSD3B7 CPE CCDC47 ISYNA1 ASNSD1 DNM1L NCAPG MFN1 PLIN4 CDC27 ADAT3 TRAPPC8 ZNF121 TRAPPC13 ADNP RAN PUS7 ERMAP MRPL1 ACADM TRIM59 CPM PLVAP ARFIP2 PARP2 EPB41L2 PGM2 SACM1L CCT2 TTC8 EIF3M FHL3 IL17C SSBP1 TMEM200A ZBTB11 APP GDF15 MRPS27 NEFM UQCRC2 GRWD1 SWAP70 PIBF1 TAB2 MAF1 ARL14EP CCNA2 RIDA ZNF135 ERGIC2 YME1L1 MYL9 SEC63 ACTR2 GMNN RPRD1A RRM2B CRIP2 FAM217B UBE2J1 FIGNL1 ZFPM1 FAIM YARS2 CUL2 NUP205 HSD17B12 PCNA WDR26 DPP8 PPIL1 CEP76 MBOAT1 RHOBTB1 ATAD1 GORAB SHARPIN HSP90B1 NALF1 HMG20A TTC27 CSDE1 INTS2 ENTPD7 ATR SMARCA1 SPTLC2 PPP2R5C SMNDC1 COL5A2 PRMT3 TTC3 HAT1 MATR3 H2AZ1 RRN3 TNFRSF12A SNX2 ZNF195 NAT1 FAM76B COPB2 RPF1 LY75 GCA UCP2 BTBD3 SPTAN1 MIEF2 FAM3A SH3BP1 BBIP1 GGTA1 ADGRL2 MFSD1 ACTL6A ZSWIM6 SP5 ZNF304 MTFP1 PEX3 EMILIN3 RAB1A SNW1 SLC66A3 PSMA5 CNOT7 WDR11 HMMR TMEM14B TRMT11 UBE2D1 SLBP USP47 SPAG1 CHURC1 ELF1 ZMAT1 ZNF14 LARS1 FAM174C IARS1 CENPU RIT1 KANK3 TMEM117 POLK SLITRK6 NETO2 ARHGAP12 PSCA MISP3 CETN3 ADK PROM1 RPGRIP1L GARIN5A ANKRD29 BBS4 PRIMPOL BBS7 MTPAP KRABD5 ADIRF RASA1 LONRF2 ZCCHC9 HAUS1 FOXQ1 DHX40 BORCS7 MSH6 EML3 ARRDC4 PAK1IP1 PPM1B PI16 ELOVL6 GSAP NET1 PLPP6 TRIM22 PICALM KIF4A LRRC10B CTTNBP2NL ABHD14B KIF20A TMEM263 DDX21 ZNF227 PSMA6 BCL3 POP5 KCTD18 SIT1 PRPF18 BNIP3L LRRC25 PALB2 FUNDC1 CDK1 RBM4 CTSZ MITD1 CTNNB1 B3GALNT1 IK NUDCD2 NPW GLIS3 MELK PHTF1 LXN RAB9A C2orf76 CSTF1 EEF1AKMT4 GAL3ST1 UFC1 TACR2 TMEM167A HSPA8 ICE1 PSD3 GTF2B FKTN GDI2 ABRAXAS1 CPSF2 SSR3 ATP5PO RINT1 GPRC5A EIF2AK3 AQP3 ZNF880 BUB1B NUCB2 RSRP1 OSBPL11 B3GNT3 LAMP2 NAPG CST1 CAP2 SSC5D ZSCAN16 KLK1 H2AZ2 PPP1R15B UBXN8 OMA1 TNK1 DPP7 BTG2 CEBPZ KIF23 ADCY8 TCEAL8 ZNF320 LY6E DDX5 ADAMTS9 TSLIG3B EFNA3 SLC37A3 ABCC3 TSR1 HIGD1A SMARCE1 TBC1D31 TNFSF12 CNTN3 VPS45 PRKCSH SUCLA2 SLC39A10 HSPB6 AGPS PKM PXK KLHL8 MAL2 PLPPR4 CPNE7 PMAIP1 EXOC3L2 TEFM GLI4 QNG1 DOHH PABIR2 MLLT3 RCE1 BTBD2 G2E3 CAP1 GNAI3 MIMS2 SPI1 BORA UGP2 PAPOLA SMIM14 PTN GTF2H1 TMEM115 EID1 POT1 FANCL ITGB3BP CCDC59 DPH3 TMEM135 KRIT1 CNOT6 MAD2L1 UAP1 HADHB CBX3 ENPP5 SDCBP NRM TMEM69 CAPZA2 CCNB2 RBBP5 CASP3 ELMOD2 EFCAB7 RHOD PCIF1 AURKA METTL4 PRSS8 GABRP ENPP2 CENPB PDZD8 MAP4K5 MED16 EIF3F PNMA8A FOXS1 IFIT3 FAM110C ZNF440 PCMTD2 LRRC75B BIRC6 ANXA1 DNAJC2 ZNF22 SHCBP1 FEM1C CITED4 FIZ1 EEFSEC FAM114A2 FANCI CRTC1 MLF2 DZIP3 HADH ABCA5 FAM228B ECT2 CLHC1 PSIP1 SERPINA3 SBNO2 RP2 PPIP5K2 IRF2BP1 MNAT1 F13A1 RRP9 PPID RMND1 KIAA0232 ATMIN COL9A2 ARL6IP5 OSTF1 RTN4R NFKBID ATPAF1 RNF39 ZUP1 JADE3 ITFG1 SLC38A9 PHKB XRN2 RSPO3 RABGGTB ETV2 COIL SERTAD2 MMP7 FAR1 BPGM EPC2 KLHL13 DDX60L LIPA GET1 RHOQ DEDD2 C1GALT1C1 DARS1 MAP3K11 NDP ACAD8 APLP1 SMYD5 TRNP1 BLOC1S6 TRAPPC2 INTS13 YTHDF2 MPDZ CLEC3B CASP7 OSR1 ATPSCKMT TMEM87B PARG HAUS3 EIF3A MRPL13 SPAG5 CEP95 UFL1 PBK NANP ZMYM4 IKBIP ACKR1 LAD1 PGM3 FNBP1L FEN1 TPRKB HNRNPH1 DMWD AKR1C3 CAV2 SERINC2 TP53I11 SECTM1 TIGD5 TAF9B KCTD3 MEST ZNF776 BRD7 AGPAT1 GPATCH1 UBXN11 PHACTR2 NSRP1 RNF20 GTF2E2 CLK1 ZNF823 RHOT1 USP8 RNFT1 UTP3 RHOB VPS26A TBKBP1 GPM6B COQ8B CCT6B GEN1 TMEM88 PRB1 FAM3D SUDS3 HLTF WNT5A PDLIM7 TMA16 RMI1 MISP MINPP1 HIP1R KIF14 GON7 PCDH1 MAP3K20 ARL1 NAA15 RBMX VPS35 CHST12 PIGB ABAT CBR4 WDR70 PI4K2B SLFN11 CMTM6 TUBE1 PAXIP1 UPF2 ANKRD13C NKG7 TADA1 DCAF16 PNPLA8 EXOC1 DUSP2 FERMT2 CWC27 MOSPD3 ZNF506 ZNF140 DEPDC1B UBALD1 AGR3 CRYZL1 FKBP14 GOLGA5 KIR2DS4 MMUT CUL3 ASB3 RETREG1 NUSAP1 ANKMY2 LRP11 NAE1 ITGA6 SLC25A13 RANBP6 RAD50 PDZK1IP1 NPHP3 TIGD2 LDHB CSDC2 MMADHC PRP4K TAF11 GPR137C CRACD BTAF1 CARD16 LYPD3 ZSWIM9 JUNB BTBD1 NFXL1 ESF1 MRS2 KLK11 ACTG2 MUC8 DTL CNFN EXOC2 ANKRD6 COPS5 ZNF213 ADGRL4 MRPL42 PPT2 C2CD5 SKIC3 SLC35B3 CCNB1 INVS KIRREL2 HK2 IL34 LYZ ATP23 LMNB1 SIRT2 LCLAT1 FASTKD3 CHMP4C FNDC4 MBD3 APOBEC3B HNRNPDL MOB1B TP53 TMEM17 ZNF524 SSBP4 IL13RA1 POLI CTSO E2F8 LRIF1 KDM3A CIRSR TSPAN10 ORC3 SCRN1 NT5C3A ADH5 ASF1A CCDC124 MYH10 HNRNPH3 CFAP95 GBP1 NDUFAF7 TRIM24 TCAIM CCNE2 MIS18A PYCR1 INKA1 MIS12 TSLIG1 MAMDC2 PLCB4 BAZ2B TMEM123 PLPP7 DDX18 SFTA2 KRCC1 RASD1 EED APOD HIBADH PDCD4 TLE2 EPS15 ZNF574 SPATA7 COL18A1 SKA1 OTUD6B SLC25A40 RRAS CAAP1 ITPKC EIF2S1 STAMBPL1 ADAT1 LIMS1 DUOXA2 SMIM29 CEP70 GNLY NEK7 ZNF358 CALHM2 TBC1D8B BUB3 SSB ABCB9 CCDC92B FH EXOSC10 TMEM126A ACSL3 TLCD3B ATP13A2 GAL MBD4 HSPA13 KIN RPS6KC1 TDP2 FBN2 UTP18 MRPL3 ORC6 NFKB2 POC1B RMDN1 INTS12 CYYR1 IQGAP1 CFAP70 SLC19A2 LIMCH1 FASTKD1 PTER SAMTOR CNOT8 TOB2 LRRFIP1 C4orf46 PSMD6 UBQLN1 HIC1 LRRC40 CEBPD MMP26 EMP3 ATP8B1 FBRS HMGCR KCNS1 KIF21A RBMXL1 SLC46A3 TFF3 GPN3 LACTB2 KMT2E ELN MAP4K3 HMX1 CFAP263 CDKN3 TTF2 SOD3 TEX9 CIBAR1 AHCYL1 LZIC OFD1 UBE2K SLTM NR1D1 PAM DHX29 PDE4DIP ZNF879 PLEKHG1 KDSR NIBAN2 WDR24 TAF7 ZNF217 RSRC2 PRR19 DDX55 CHCHD3 HMGB2 SENP6 SNX7 JUND ZNF32 SUMO1 DPY19L1 ETHE1 PTPA COXFA4L2 FOCAD ZNF23 NR4A1 NCCRP1 SLC48A1 TCP1 ERBIN HTR2B CSHL1 G6PD SH2B2 DLL4 PVRIG PGAP6 SHISA4 GGH TOGARAM1 FAM81B C1QTNF12 DYNC1LI1 MYB PRKD1 DIPK1A TRIB2 SPRYD3 SCPEP1 DNAJC9 ATP6V1F BSG EPS8 SLC25A46 GNAI1 SCAF8 FAM220A ARC FBXL3 STING1 DCPH1 DCK ZNF462 GPC1 RGS7BP SORBS3 POR PDIA3 CFD AIFM1 SYNCRIP ATP1B2 ZFP62 ANKRD13B CENPL CDC42EP5 LTF HSPA4 MAP4K4 SCOC DYNC2LI1 TRPT1 JOSD2 LILRB3 PIGK ACSL1 RRP15 IER3 TOP2A NCEH1 PBDC1 PLEKHB2 CDC23 COPS3 ORMDL1 ANKIB1 ALDH9A1 UBXN4 PRAF2 KRABD4 TSLIG3A F3 MKKS ZNF711 ZC3H8 C1D TYMS ZNF189 SFN BCLAF3 EPN1 TSPYL5 KIF15 SEPTIN11 ARRDC1 SUCLG2 ASAP2 DHX15 RELA BRCC3 SCGB3A1 CTXN1 BICRA HSPBAP1 PNPLA2 TXNDC16 IFI44L ZDHHC13 GPRC5C TANK ARHGAP18 ATG5 ALPG CCNH VPS54 UTP20 SLC38A6 DMTN SNTN MAP3K4 CPTP ZNF367 TRIP4 WASHC2A FGF19 SKIC8 FIRRM CCDC91 SLC4A1AP LRR1 KCNMB1 PTCD3 PDGFC COQ2 CCNG1 AMMECR1L PRR12 CCDC43 HGH1 THOC7 RAD21 MDFI MAP1LC3A DEMA1 EZH2 S100A4 PRAMEF11 FURIN TFAP4 KIFAP3 ADCK5 NGFR POLE2 ZNF580 BNIP2 CCAR1 SLAIN1 DLGAP5 FOLH1 LRRC61 MSLN NMI ATG4C MEIS2 CEP57 CTSW RBBP7 LCN2 VEZF1 DPM1 DCAF15 GPR162 MTO1 TARS1 TAF5 SOX18 MASTL PPP3R1 RRM1 TNFAIP2 LPCAT4 M6PR SPATA20 PRKCI RAP2C WIF1 GPR153 NUP35 SAMHD1 RAP1GDS1 MAZ TSLIG3C PRH1-TAS2R14 WBP4 ZBED8 ZNF57 NAT14 RNF208 PPP4C EGR1 DMTF1 C16orf89 ANAPC2 EGFL6 ZFAND1 WASHC3 FXYD1 OSBPL9 PSMD14 CDC5L ILF2 TMEM39B DNAJA1 MRPL22 FLVCR1 ME1 OLFM4 LAMTOR3 YIF1B TAF1A TOPORS SS18L1 MICU3 RECQL ENTPD2 NUDT14 CXorf38 VLDLR MUC5AC CHMP5 CYP11B2 MPHOSPH10 WASHC2C HSD17B4 HACE1 C17orf75 KCTD13 S100A10 USF2 PSMA4 IGSF8 STIL RFC1 CFI ZNF273 ST6GAL2 BCL9L AMZ2 EGFL7 TTK THUMPD1 FAM8A1 LIAS CCNJ TMEM54 HIBCH UBE2T EIF2A NAA80 MIER2 LARGE2 TMF1 EAPP MTR RBIS PLRG1 PPIL4 SLCO4A1 PYROXD1 SGCE NOL8 GMCL1 FYTTD1 PJVK NLK COL6A2 TOMM20 SPSB4 ABCB10 IL33 NCOA4 NUDT15 LRRC37A3 AGPAT5 CLCC1 AK3 CDK7 PIP5K1C ZMAT5 STAM GINM1 ZNF628 PRTFDC1 PPP1R12A ATOSA ARCN1 GRB14 TIMM21 CCDC28A ZNF467 UBR5 OXR1 ZDHHC24 ATP6AP2 DBR1 C1QL1 SLC4A2 HSPG2 ATP5F1A SLC38A2 OSGIN1 KIAA1586 VTI1B UGT8 PRICKLE3 DEK ODC1 SERAC1 CASP6 RHOG ZNF200 SET OPN3 PAXX ANP32E STT3A GPX3 ZNF420 SSR1 MLF1 PDHX SNX30 CENPF SLC7A5 INAFM1 MAP1S TMUB1 EHHADH SDAD1 CLK4 BBC3 SERINC1 SEMA4B KMO PCLAF FBXO33 MORC4 PDIA6 CDO1 ZNF300 ARFGAP3 ARHGDIA DNAAF4 P2RY14 ANXA3 POGLUT2 KBTBD6 ACAP1 HSD11B2 TMEM150C FRMD6 MTIF2 CEP78 GNL3 PCID2 SDHD AKAP9 ABCC5 TDRD7 MUC5B FCGBP TAGLN HSP90AA1 GGPS1 GIMAP2 ABCB7 SFRP5 VAMP2 ESD BBS2 DIO2 GHR GALNT7 TSC22D4 SMYD3 NPTXR TIGD1 BCCIP KYAT3 PCSK5 PRELID3B ABHD14A GIMAP7 NOP58 SPSB1 LAMB1 SPRED3 SCARB2 AGGF1 RND3 DNM1 NT5C2 NUP88 VPS29 CETN2 BMP7 CCT4 MXRA8 PLEKHG5 GCH1 DUOX1 TMEM176A MTCL1 BGN COMMD8 GRAMD1C CAST ADAM12 RPF2 ZNF112 RIN2 ERF PCMT1 ANKRA2 WIPI1 RWDD3 CHORDC1 RAB31 SRSF6 TRIM47 CPOX TNFSF10 PRRG2 BBX CENPC CAPSL PSPH EAF1 PLA1A COQ5 SGO2 TCEAL9 AFG3L2 PNPLA6 MND1 DMXL2 GALNT1 CEP63 NRBF2 KATNBL1 PRXL2B SLC16A14 DNAAF10 LGALS3BP ZC3H11A UBA5 ZBTB35 C8orf48 VEZT RPE ESRP1 METTL9 BCAM C6orf120 PIERCE2 OGN BTN3A2 HEATR5A CAPN7 PRIM1 PAPSS2 SEC24B CSRNP1 CREG1 ZBTB2 PLD3 MICU2 PRKDC OGT HDHD2 SRR FSAF1 NR1H2 ERMP1 RRAS2 IFRD1 TRAPPC1 NPEPPS SLC30A5 CDA SRSF3 MSL2 LIMS2 LRRC1 SUB1 PPP1R2 ATL1 SRSF10 SCN1B JAG1 SYT1 ZNF404 SMIM15 MLST8 FOSB COX20 CERT1 KIZ VPS51 LIMA1 TRIM6 SMG1 XPO1 RUNDC3B PSMB1 HACD3 TPBGL NASP SLC25A43 CAMSAP3 UBR7 PIGA ZNF564 PLA2G4A HECTD3 MLXIPL HSDL2 PLA2G4F PPIG ZNF165 PPP3CA GRAMD2B PAK4 PRPSAP2 TRAF5 S100A2 WNT10B CDCA7L G6PC3 NFYB RBM25 MCMBP NFE2L2 GLT8D1 MRPL47 KATNA1 ATP5PB PRRX2 EEIG2 BOP1 FADS2 RLIG1 IBTK C3orf38 ACYP1 SLC9A6 SCAPER USP16 EEF1A1 CRY1 COPS4 CIPC SLC10A3 RPAP3 KPNA4 RESF1 IFI44 RASGRP1 UCHL3 PLOD2 RAVER2 NTHL1 NHS UGDH JUP TSNAX FBXL5 CRNKL1 DKKL1 B3GNT8 GPNMB TIGAR RAB3IL1 MAPKAPK5 PDCD10 IRAK1BP1 SEZ6 KIFBP ZBTB41 QTRT2 RILP EFL1 YEATS4 PLPPR2 GTF2H3 VPS37A PSMA3 IL2RG HERPUD2 STRN4 RBM3 ZNF260 FRMD4B BCL2L1 CMPK2 SF3A2 AGBL2 GRINA PRKAR2B HMCN1 UBE2D3 SMC4 SHPRH CNN1 POGLUT1 MRFAP1L1 PRSS12 GOLM2 CLTC MAN2A1 TIMM17A UXS1 COMMD10 TMEM168 GOLGA8A SMAP1 DNAI7 USP5 ADAMTS10 CBLC TXN KLHDC2 VAMP7 RTRAF MSMO1 PGF MNS1 TAF1D SRP72 TTC33 TRNT1 RRM2 RANBP9 FASTKD2 AREL1 NFU1 PLA2G7 MOSPD1 EFEMP1 RIN1 MRPL38 PYGL ZNF385A POLA1 ZC3H12C CLDN4 ZWINT GNPTAB VCAN CDC16 SEZ6L2 ATP10D KRT7 TRIM28 LAP3 CLNS1A MED6 GPBP1 TNFRSF4 TFEB STXBP2 CTR9 ETNPPL CENPE CCNA1 SATB2 MED4 CD37 IFIH1 WDR44 CWC22 PSMD7 MGP ZNF280D SCAMP4 OARD1 PLTP THUMPD3 IFT38 IFI16 FREM2 SF3B4 IMPA1 BRSK1 OAT ARID4A TCEAL7 CMSS1 PIP5K1B NPIPB15 C8orf82 NADK2 TMEM237 POSTN ATP1B1 CIC CDKN1B EIF3E NUCB1 FAM110D C17orf58 ITGA3 TAF6 SH3BGRL3 MTIF3 MGME1 WDR12 HEATR5B RALA CHSY1 CPSF3 SLC16A3 PRPF38A HARS2 GSKIP DNAJC10 CSTF3 RGMA VDAC3 NDUFAF4 AUH VRK1 SRSF7 DONSON MSH2 PSMD10 FAM13B NIPSNAP3A BBLN NSF RPL4 PENK IVNS1ABP YTHDC2 GPSM3 CD58 EPHX1 PRPF39 RFNG KLHL5 ALG3 SH2D3A PWWP2B TYMP C1orf94 METAP2 TCF15 INSIG2 CLPX TP53TG5 SSC4D ZNF205 CEP135 RBM6 ARL4D CADM1 TBPL1 NME5 AOC1 BTN3A3 ATAD2 NEMF RNF167 RBM34 LRRC49 MTDH UBLCP1 CLCN3 SEPHS2 SGPP1 PLPBP ALG13 WDR47 PPP1R13L SAMD3 ECPAS NUF2 PNPT1 SUPT20H TMEM214 BBS12 GBP3 NUDT5 CYGB CD74 NHERF2 BPIFB1 BDH2 PLEC CHMP2B EML1 ARL6IP1 HNRNPC ENOPH1 LONRF1 TWSG1 PNISR PNN AAAS NEK4 RAMP2 TAX1BP1 ACTR6 EIF5B IFTAP CRTC2 TMEM59L RAVER1 LRPPRC C19orf33 DDHD2 ZBTB7B RPA1 FMR1 ZNF700 KARS1 EIF5 POLR3B LRIG3 PEX2 KBTBD7 ZNF558 CENPK SEC22A NMT2 SPA17 LYRM7 POLR2B ARMCX5 MRPL19 GKAP1 GNA15 TM9SF2 CST4 SCIN THOC2 GPAM ZWILCH NCAPG2 ANXA7 CTF1 STX18 SNRK EOGT CTBP2 EXOC8 WDR19 CERCAM SYDE1 PRC1 STK38 TUNAR HEXB GFPT1 SCP2 CHD1 UGCG TMEM144 TASOR GLUD1 MORF4L1 STXBP3 CMTR2 RNF122 IFIT1 PKD2 RFC4 MTRES1 CRISPLD1 CREB3L1 SMC2 FOLR1 PTMS SUCLG1 ARMCX3 ACTR10 BMPR2 RCBTB2 DSN1 RNF141 BANF1 BTG3 LCN1 RAB11FIP2 NAA50 SDC2 GCLC ANK2 PIK3CA GUCA2A CHPF SNX14 USP46 CFL1 MRPS31 OTUB1 COL21A1 FOS TLCD1 CSE1L TMSB15A TRAPPC6B ETFA PPA1 NME7 STT3B SYDE2 EIF3J ZC3H7A ATP6V1D EIF3L CORO1B EIF4A2 CLMP IGFALS FNDC10 TMEM222 C1QA SLC27A6 RSPH1 ZBBX ECHDC1 F2R TFB2M ALMS1 LYSET ETAA1 ZNF25 HSPH1 PPT1 FBXO5 TBC1D32 TOP2B TSPAN6 SLC9A1 ARMCX1 SLC25A32 FZD6 DBF4 ERI1 EPPK1 TM2D3 SELENON MTREX REEP6 UPRT ARPC2 IARS2 NAP1L5 AK6 AP3M2 MYO1B SLC35A1 TXNDC9 HAMP CYP4F12 PDHB APPL2 SMC3 DOCK4 SNX10 PSD PPWD1 SANBR ANKRD27 TGFB1 POGLUT3 EIF2B1 DMXL1 ABCE1 TMX1 RAMP3 ZDHHC23 TPX2 CDC6 SERPINF2 ETFDH PLIN2 TBCCD1 ACAP3 HSF2 PCYOX1 ZBTB6 LLPH SLC18B1 DENND4C ZNF561 CCDC85B NIT2 WSB2 DRAM2 TOPBP1 TLN1 FKBP8 COPS2 SCAF1 MRPL15 MEN1 GLA ENPEP HMGN3 DZIP1 PHAX ZNF75A FAP MFAP1 OSBPL1A ZNF329 AMY2B NDUFA5 DNAAF2 KPNA2 UBR3 MSC GOLM1 CEP55 SERPING1 GPX2 HDAC7 ASAH1 LOC400499 JKAMP DNAJA2 NUDT12 PEG3 SEC23B CLPTM1 AGL DOCK10 ARHGEF3 ALDH1A1 LRRN1 CACHD1 TXNRD1 UTP11 RAB22A CDKN2AIP SMURF2 GHDC SMARCA5 ARMC3 MARCHF7 BAZ1A VBP1 UBA3 PEMT LTBP4 RUSF1 WDR41 DCAF13 PRB3 SLC39A4 LEO1 NRSN2 ERLIN2 TRIT1 SNX4 ALPP TMEM87A RUBCNL SPATS2 CCL21 CDC42EP1 SPART TIA1 SELENOF RAD51AP1 JSRP1 CCNYL1 SYTL4 RNF14 RNF169 BBOF1 RACGAP1 GLIPR1 PLEKHH1 PLEKHF1 PPP1R15A UNC93B1 COMMD2 ZNF83 METTL26 CFAP36 SCFD1 LHPP SYNJ2BP ZFP1 UBE2V2 PSMD1 CDH13 U2SURP ANGEL2 DLD PLK2 PALLD MCC MTSS2 PGBD1 FBXL4 STK39 SPC25 INTS8 DNTTIP2 SRP54 ANAPC4 EBAG9 AKIRIN1 THAP10 ECI2 SCYL3 CAT RBPJ TMEM106C DCDC2 PTGDS ZHX1

Column: mmc2.xlsx-Stages_III-IV_vs_Control-gene_symbol
Genes (1096): PALLD GHRL ATPAF1 SLC30A2 HACD1 ACKR1 ETAA1 FAM13B ABCE1 PIBF1 BIVM ZFAND1 ADAT1 ATP1B1 HMX1 ELN SLC44A3 SPC25 ZFP1 ATL1 PEX2 CFL1 EBAG9 MACO1 SMIM15 EIF2AK3 OSGIN1 TAF1D RUNDC3B CMAS KLHL8 CETN3 GLA RHOB BBIP1 UBXN8 ANKRD29 LIPA COMP DUOX1 ZNF280D NAE1 ZNF580 LILRB3 ADGRL4 HDAC7 ENOPH1 HERPUD2 CENPE NPY1R FAM217B MICU2 LACTB2 C1GALT1C1 IRX4 C4BPA NUFIP1 SHPRH RILP HMGB2 TRIM59 ADCY8 C6orf120 FAHD1 DNAAF10 ARHGDIA RAB31 ZNF112 LRRC25 DNAJA2 RIT1 SORBS3 TBCCD1 UTP20 CTSW GKAP1 GGH AGPS GOLM1 POLR3B FANCL CENPU TSPYL5 KPNA2 SCAF1 VAMP7 NUP62CL MASTL CNOT7 SUCLA2 CETN2 ATMIN M6PR ARMCX3 UFL1 EFHB PIP5K1B PRR12 CLNS1A C5orf34 NLGN1 TMEM135 WBP4 MYB EBNA1BP2 EHHADH CTF1 DRAM2 RSRC1 KBTBD6 HMCN1 RLF MTFMT DRC9 DMXL1 DNAJB6 CCDC92B MUC8 CFAP95 AK3 ZBTB7B MRPL22 ACOT13 ALG14 EXOC8 GAST SPTAN1 RFC4 PLA2G2A UBE2T POSTN IFIT1 ZNF385A MAN2A1 LNPK GCH1 SDAD1 ZNF260 FIZ1 MTPAP LXN DBF4 CCDC43 GGPS1 CFI QPCT GLT8D2 AGR3 MAP4K3 SLC38A6 PSIP1 ZNRF2 ANKRD6 DCAF13 SERTAD2 SIRPB1 C4orf46 SMARCA1 BRI3BP LHFPL3 SANBR FAM81B RBM34 ANO4 PLPP6 TRAPPC2 PPDPF CEP55 NDUFA5 TEFM DIO2 SRBD1 RIN1 SLC16A14 MIB1 APPL1 BPIFB1 TOP2A TMEM200A MRPL19 RBBP5 YTHDF2 MID1 SEZ6 NAT1 STRN4 RAVER1 MED4 ZNF462 PTCD3 PPIP5K2 RACGAP1 JKAMP PHAX SYDE2 PLEC IRF2BP1 GPX8 PRB1 SWAP70 CHORDC1 VLDLR CDC42EP1 SPRYD3 DSG2 TUBE1 PRPSAP2 C2CD5 FBXO5 IL2RG PPWD1 TACR2 RNF39 CCDC91 F13A1 SLC12A2 DYNLRB2 ARL15 ENPP5 MSH2 THAP10 NPPA ZDHHC23 IKBIP EZH2 KCTD18 GMCL1 TRIM6 MLF1 EGFL6 PEG3 MTRES1 ARMCX5 COQ5 KMT5C PLK2 CTNNB1 FNBP1L KCNS1 RBIS TRAPPC6B ING2 BPGM LIMCH1 POGLUT2 IFI44 NMT2 PCLAF PSMA5 ZNF596 COL21A1 RB1CC1 MGME1 EML3 IER3 NDC80 TRAPPC1 CRY1 TRPM5 FAM3D KIZ SUCO DNAJC10 CYP2A13 TYMS MT1M PLIN4 ZNF22 ADAMTS3 PSCA EFCAB7 ERLIN2 HECTD3 H2AZ2 POGLUT1 ECI2 TRAPPC13 C2orf76 MRPL1 ISOC1 RRN3 E2F8 EPB41L3 EOGT JUND BRCC3 IER2 CFAP263 ADAMTS10 WDR44 PABPC4L CYP11B2 CEP57 SCAF8 NUSAP1 RAB23 ZNF506 LYSET SCNN1G GPAM TGFB1 ERI1 SOCS3 POGLUT3 SLCO4A1 KBTBD7 PAXIP1 ZNF468 MT1G RLIG1 BAG2 HAT1 COIL DACH1 FURIN GIMAP2 C8orf48 HK2 PJVK KLHL5 RND3 VPS54 RESF1 UBR3 LEFTY1 DNAAF2 GOLGA5 PLOD2 FIGNL1 OSTF1 PRPF39 FBN2 PALB2 TM4SF18 STXBP6 SF3B4 CAPZA2 MELK ENPP4 ZBTB2 TSNAX HDGFL3 SLC27A6 WDR41 RIDA LRRC40 ALMS1 CFD PCMTD2 AIRIM PRELID3B ZNF280C PMAIP1 PRPF18 CARD16 ASB3 PRMT3 KIF20A ANKRD13C HLTF ZNF521 STXBP2 NLGN2 ADAMTSL4 U2SURP FH CREB3L1 DNAAF4 CFAP36 ARFGAP3 MTIF3 QTRT2 SFRP4 RASD1 PPIC KIF4A MIS12 AURKA DCPH1 ANXA7 RP2 IPO5 MRPL15 SLC25A46 ABRAXAS1 CTSZ EEF1AKMT2 ZNF121 ZWINT ZNF766 CD37 LRIF1 COMMD2 PAEP POP5 CDC23 CDCA7L SYNJ2BP CSRP2 DKK3 PPP3R1 PARG C1QL1 TMEM117 ATP2C1 FAM221A CIC ZSWIM9 PRB3 LIMS1 CCNB2 CHURC1 EIF3F CENPK BBS7 SLC39A6 CAV1 PCYOX1 CCDC59 GPR137C SPA17 PCSK5 SMURF2 SH2B2 SACS GRK2 ACADM TMA16 MUC5B GPATCH1 AKR1C3 DONSON PRAMEF11 FANCI UBE2Q2 CHPF FAM162B ST6GAL2 SPAG1 F2R ZBBX SLC16A6 BLOC1S2 PLA2G7 FLVCR1 PDCD10 RARG WDR47 CENPB TLN1 GRB14 PROM1 ZSCAN16 ACSL3 SRP72 TIPIN TRMT11 QNG1 HSF2 IFIH1 MTERF3 AFG3L2 POLA1 BBC3 TMEM126A RASGRP1 KRABD5 UBA3 UBXN11 GSPT2 EAPP CMPK2 PPID CPE CLDN4 GSKIP BNIP2 PAK4 PRKCSH HSPA13 RECQL HIGD1A RWDD3 BCL3 GNL2 NR4A1 MECOM SPATA31G1 CCNJ MMP7 NLK CCNE2 HMG20A HSPB6 RP9 NME7 EFEMP1 PRF1 NME5 H2AZ1 TBPL1 DPH3 PNMA8A CST1 SLC47A1 GPBAR1 TMEM263 CIPC DDX60 TMF1 MEST MMP10 TMEM167A GGTA1 MTSS2 CBR4 PRTFDC1 GIMAP7 RINT1 FAM169A ROBO1 IL17C CHMP5 SLC16A4 ANKMY2 BUB1B SCPEP1 LMNB1 TCN1 ETNPPL GET1 TOPORS RDH11 CHMP2B KIN GNLY JSRP1 BTN3A3 HNF1B ZNF573 LRP11 SLITRK6 TAF1A NAP1L3 THOC7 INTU CDO1 FASTKD3 MORC4 VASH2 IL33 BTBD2 DARS1 SAMTOR RRM1 CPM AQP3 PRPF38A TMEM178A ANP32E BBS4 MSL2 ZBED8 NCAPG PNPLA2 TTF2 MT1F MND1 CENPQ FOCAD DPY19L1 ANXA3 NUF2 DCDC2 RRM2B PHKB ZNF776 RPS6KC1 CSTF2 PBDC1 SPAG5 SMC3 TNFAIP2 GSTT4 RAB11FIP2 HSPG2 HADH SLC25A43 RGMA BBS12 USP46 SAXO6 SCYL3 RAB22A NIPSNAP2 RAB1B MRPL13 TRIM28 TSPAN6 ZFP36 RPGRIP1L EPC2 MGP ZNF639 S100A1 RRP15 LRRN1 UFSP2 GORAB LRRC34 CLGN PPP1R1B PDGFC ZNF23 ZNF281 YEATS4 C1orf94 SGCE CADM1 APOD FBXO33 PDE4DIP ARL14EP GATM CENPW GBP3 LYRM1 NETO2 CAP2 SDHAF3 UPRT KLHL15 JUP ZBTB41 P2RY14 PI16 KRABD4 TMEM17 UBE2V2 PLA2G4A TMEM237 GOLGA7B CRISPLD1 KIF21A GON7 WNT10B ZNF329 CRNKL1 GINS1 VEZT UGT8 TXNDC16 SLC16A3 ZUP1 YIPF5 HSP90B1 BCAS2 SPRED3 ZNF628 SRSF10 VTCN1 CENPS LLPH ARMCX1 SMC2 HTR2B SNTN JOSD2 APOBEC3B LAD1 IFIT3 AASDHPPT LRR1 ZNF566 TXNDC9 IFI44L CENPH NDP SLFN11 EXOC3L2 NFYB CAV2 RMI1 IQGAP2 RFWD3 DHX29 IFI6 TTBK1 B3GALNT1 ELOVL6 MRPS9 ICE1 SPATA7 CMSS1 ENTPD7 CHSY1 NEK4 GCA EED UBE2D1 UBLCP1 KLF10 FAIM PLPPR4 ANLN IL34 EPHX1 FOLH1 NDUFAF4 ZNF45 CAPSL FOS PUS7 ASAP2 NUDT15 CEP76 CENPL POC1B PPIL1 ASF1A SLC9A6 ZWILCH MKKS HIBCH ZNF227 FREM2 TMEM214 TBC1D31 KATNA1 RAP2C NAA15 ESF1 BEX5 GTF2B CWC27 CENPF OBI1 SMNDC1 TOMM20 CDC6 CACHD1 GPSM3 RAD51AP1 PBK ERMAP PPIL4 FKBP14 EIF3E TWSG1 PLA2G4F LY75 ASNSD1 NALF1 UCHL3 MOSPD3 PODXL ABCC3 GLUD1 ANK2 ZBTB35 ZC3H7A LIAS SLC39A7 MLLT3 KDSR MITD1 IFT70A ARHGAP18 GPX3 HIBADH RHOT1 OLFM4 AP2A1 DMTN PIGK SHCBP1 HPS5 TIGAR SGO2 PABIR2 BLOC1S6 BTG2 EMP3 WIF1 HACD2 NR1D1 DCK KPNA3 C7orf57 SEC23A TMSB15A ARMC3 PRICKLE1 TBC1D32 C17orf75 RAI14 TMEM87B KIF23 CCDC146 OPN3 ABCB10 CYP4A11 RGS7BP ATP23 RPE NHS EIF2AK4 TSPYL4 ZNF25 RUBCNL RSPH1 ASPDH FEM1C OSBPL1A RANBP6 TRMT6 SLC4A2 SSC4D CCNA2 TPRKB NCAPG2 ZNF823 NEFM ACTR6 SNX30 ME1 CALCOCO1 BRSK1 SOD3 CLEC3B TSLIG3B TTK SPIN4 C2orf69 RAB42 KIR2DS4 LZIC THAP1 SLC25A32 DMWD UBALD1 CCNYL1 DACT1 ATP5PB DTL CD33 SEPHS1 HEATR5B PRMT6 SLC18B1 COPS5 HSD17B12 CDK1 CCT6B HMMR UXS1 KIF15 PDCD7 ZNF277 CHCHD3 CUL2 OIP5 CSDE1 HS2ST1 HMGN3 BPIFA2 TMEM14B FZD6 RRM2 TMEM144 CASP3 POLE2 TRIM24 MSMO1 SLC19A2 METTL4 ECT2 MLXIPL MNS1 CPSF3 DNAJC9 VAMP2 USP5 PTER PIGW SLC16A9 TOGARAM1 TADA1 TMEM170B NMU UGDH CMTR2 IL13RA1 ZC3H12C COX7B SH3BP1 SF3A2 SERPING1 CD74 ZNF367 CDH13 PAG1 STT3B OTUD6B YWHAB RAB3IL1 TCEAL8 PCDH1 CCNB1 SBNO2 GTF2H3 FUNDC1 CITED4 ZNF304 MMUT HABP2 UTP3 TCEAL7 EEIG2 BANF1 TMEM35A LAP3 DUSP1 NCEH1 BORCS7 SYT1 HIP1R SKA1 ZYX PSPH HAUS1 NUP35 PLRG1 FBXL4 STAMBPL1 DNAI7 PRH1-TAS2R14 B3GNT8 IFNL2 MOB1B SSC5D ALDH9A1 ATG4C MAD2L1 TNFSF10 GUCA2A IRX3 IMPACT GALNT7 ATP8B1 NRBF2 WDR11 PPP2R3C SLC38A9 TOPBP1 MBOAT1 ILF2 GJB6 HOATZ PENK SYTL4 DPY19L3 BBS2 GINM1 PLEKHG1 ZNF420 CRACD LCLAT1 CNN3 EGR1 CBX3 GHR C1D CTHRC1 TTC33 LAMA1 C2CD4B PSMA6 FIRRM C11orf97 KIF14 RBM3 EAF1 TG VGLL3 INTS2 RAP1GDS1 TAX1BP1 GIPC1 NPAS3 ERGIC2 FSAF1 PET117 ZNF594 MTCL1 ATAD2 TEX9 EMILIN3 PSD3 ZBTB11 RHOQ MIS18A MRPS28 CXorf38 NSF KMO ZNF140 GCLC FOSB TIGD2 LSM5 PCDHB16 PKM NUDCD2 TNK1 PRKD1 CCNA1 ZHX1 NSRP1 FKBP8 HSDL2 NFU1 GMNN CAAP1 TOB2 DOCK4 PHACTR2 LYPD3 CPNE7 TEX48 RNFT1 SLU7 EPN1 CLCC1 PHYH IRAK1BP1 LAMTOR3 ORC6 NAP1L5 NIPSNAP3A BAZ1A NUCB2 CNTN3 CYP4F12 ZNF440 KIF11 TIGD1 EI24 TUNAR CWC22 ZNF14 NUDT12 ATAD1 PAPOLA RARS1 MMP26 DBR1 AGGF1 ZCRB1 H4C3 CA2 CHUK SYNC TLCD3B IFT38 NTN4 STK39 CASP6 C2CD4A CASP8AP2 SLBP JUNB REG3G OXR1 AGL ALDH1A1 EML1 COL6A2 ZBTB6 DLGAP5 DDX60L LYZ CHMP4C HAUS3 C3orf38 PRC1 TDP2 TMEM69 COL6A1 ADAM12 SUMO1 ETFA RCBTB2 RHOBTB1 VRK1 AKIRIN1
